Paper: PMC11118424 (part 8 of 10)
Source: Rummagene, which extracts columns of genes from supplementary tables. Genes are given as human symbols even where the study used another organism, and not in the table's order.

Column: media-1.xlsx-Comparision_of_DAPs_RRA_vs_EV-RRA-low; media-1.xlsx-Comparision_of_DAPs_RRA_vs_EV-RRA-DAPs-low
Genes (277): ACTN1 ACTN2 ADAM11 ADCY1 ADCYAP1 AGK AKAP5 ALPL ANKRD24 ANKS1B AP3B2 AP3M2 APOO ARC ARHGAP26 ASAP1 ASNS ATCAY ATP6V0A1 BAIAP2 BDNF BEX4 BSN C2CD4C CA4 CACNG3 CACNG8 CADM2 CADM3 CAMK4 CAMKK2 CAP2 CARTPT CBLN4 CD200 CDH10 CDH8 CELF5 CEND1 CHML CNTN1 COA7 CORO1A CORO6 COX7A2L COXFA4 CPLX1 CPNE5 CPNE9 CRACDL CRH CYCS CYP51A1 DAP3 DDX3Y DGKB DGKH DLAT DLD DLG4 DLGAP1 DLGAP2 DNAJC5 DOC2B DPP6 EFNA3 ELMOD1 ENC1 EPB41L3 FAM162A FAM162B FARSA FARSB FBXL16 FOXRED1 GABBR1 GABRA1 GABRG2 GAP43 GAS7 GFRA2 GJB6 GK GLS2 GNA15 GNB5 GNG13 GNG3 GRIA2 GRIA3 GRIA4 HCN1 HMGCS1 HOMER1 HPCA HTR2A ICA1 IGLON5 IGSF9B IQSEC3 IRGQ ITPKA KCNB1 KCNB2 KCNH1 KCNIP4 KCNJ4 KIAA0513 KIAA1549L KLHL3 LINGO1 LRPPRC LRRC4B LRRC73 LRRC75A LRRTM3 LRRTM4 LRTM2 LZTS1 MAP3K10 MCTP1 MDH2 MET MIMS1 MLIP MT-CO1 MT-ND2 MT-ND4 MT-ND5 MTX3 NBL1 NCALD NDUFA10 NDUFA12 NDUFA13 NDUFA2 NDUFA3 NDUFA5 NDUFA6 NDUFA7 NDUFA8 NDUFA9 NDUFAF4 NDUFB10 NDUFB11 NDUFB2 NDUFB3 NDUFB4 NDUFB5 NDUFB6 NDUFB7 NDUFB8 NDUFB9 NDUFC1 NDUFC2 NDUFS1 NDUFS2 NDUFS3 NDUFS4 NDUFS6 NDUFS7 NDUFS8 NDUFV1 NECAB1 NFS1 NGEF NLGN4Y NPTX2 NRN1 NT5DC3 NUDT14 NWD2 OGDHL OLFM1 OLFM2 OLFM3 OPCML PACSIN1 PCP4 PCSK1 PCYOX1L PDE4A PDHA1 PDHX PDK3 PDZD2 PHACTR1 PHF24 PLCB1 PLCL2 PLXNA1 PLXNA4 PPEF1 PPP1R14C PRKCD PRKCE PRMT8 PRRT2 PRRT3 PTK2B R3HDM2 RAB3A RASA2 RASAL2 RASGRF1 RGS4 RGS7 RPH3A RTN4 SAMD14 SATB2 SCAI SCN1B SDHB SDHC SEPTIN5 SFXN1 SGTB SHANK2 SHD SHISA6 SLC25A12 SLC25A14 SLC25A22 SLC25A27 SLC25A5 SLC2A3 SLC30A3 SLC39A10 SLC43A2 SLC4A10 SLC4A7 SLC4A8 SLC67A1 SLC7A8 SNAP25 SNX32 SORCS3 SPRED3 SST STAT4 STMN3 STX1A STX1B STXBP1 STXBP5L SV2B SYNGAP1 SYNGR1 SYNPO SYT1 SYT12 TAGLN3 TAMALIN TCP11L1 THY1 TIMM13 TMEM126A TMEM163 TMEM38A TMEM65 TMX4 TPH2 TRIM36 TRIM9 TSPAN7 TTC19 TTPAL TTYH3 UQCRB UQCRFS1 UQCRQ VDAC1 VGF VWC2 WBP2 WSB2

Column: media-1.xlsx-Comparision_of_DAPs_RRA_vs_EV-HS-SU-high; media-1.xlsx-Comparision_of_DAPs_RRA_vs_EV-SU-HS-low; media-1.xlsx-Comparision_of_DAPs_RRA_vs_EV-SU-HS-low_1; media-1.xlsx-Comparision_of_DAPs_RRA_vs_EV-HS-SU-high_1
Genes (739): AARS1 ABCD3 ABCE1 ABCF2 ABHD16A ABLIM3 ABR ACAA1 ACAT1 ACLY ACOT7 ACOT9 ACP1 ACSL3 ACTA1 ACTN4 ACTR1A ACTR1B ACTR3 ADAM23 ADCY9 ADD1 ADD3 ADK ADPGK AGL AHCYL1 AIMP1 AK1 AK3 AKAP12 AKR1A1 AKR1C1 AKT1 ALCAM ALDOA ANKFY1 ANKRD13A ANTXR1 ANTXR2 ANXA2 AP2B1 AP3B1 AP3S1 APMAP APOL2 ARAF ARCN1 ARF4 ARFGAP1 ARHGAP35 ARHGDIA ARHGEF17 ARL15 ARL6IP5 ARPC2 ARPC3 ARPC4-TTLL3 ARPC5 ASMTL ASPH ATAD3A ATG3 ATL3 ATOX1 ATP11B ATP13A3 ATP1B3 ATP2B1 ATP2B4 ATP5F1C ATP5PB ATP5PO ATXN10 ATXN2 B2M BAG2 BAG3 BAG5 BAIAP2L1 BAK1 BCAP29 BCAP31 BDH2 BICD2 BID BPNT1 BST1 BTF3 CACYBP CALD1 CALR CALU CAMK2D CAMP CAND1 CANX CAP1 CAPN2 CAPRIN1 CAPZB CASP3 CAST CAV1 CAVIN1 CBS CCDC25 CCNYL1 CCT2 CCT3 CCT5 CCT6A CCT8 CD40 CDC42 CDK5RAP3 CFL1 CFL2 CHCHD3 CHMP3 CHMP6 CIAO1 CIAO2B CISD2 CKAP4 CLDND1 CLIP1 CLTA CLTB CLTC CMBL CMPK1 CNN2 CNOT12 CNP CNRIP1 COMT COPA COPB2 COPS3 COPS5 COPS6 COPS7B CORO1B CORO1C CORO7 COTL1 COX6B1 COXFA4 CPT1A CRTAP CS CSDE1 CSRP1 CTBP2 CTDSP1 CTPS1 CTSA CTSB CTTN CUL2 CUL3 CUL4B CYB5B CYP1B1 DAD1 DCPH1 DCTN2 DDAH1 DDX19B DDX3Y DECR2 DHCR7 DNAJA2 DNAJC10 DNM2 DNPH1 DPM1 DPP3 DPP9 DST DYNC1H1 DYNC1I2 DYNC1LI2 DYNLL1 ECE1 ECH1 ECPAS EEA1 EEF1A1 EEF1G EEF2 EFHD2 EHD2 EHD4 EIF2B1 EIF2B3 EIF2S2 EIF2S3 EIF3A EIF3C EIF3D EIF3H EIF3K EIF4A1 EIF5 EIF5A ELMOD2 ELOB EMC7 ENAH ENDOD1 EPB41L2 EPHX1 EPN1 EPS8 ERBIN ERGIC1 ERLIN1 ERLIN2 ERP29 ERP44 ETFA EXOC5 EXOC7 F10 FAM114A1 FAM120A FAM3C FASTKD4 FERMT2 FKBP2 FKBP3 FKBP9 FLNB FLNC FMNL3 FRMD8 FSCN1 GANAB GBP1 GCDH GDI1 GET3 GFPT1 GJA1 GLG1 GLUD1 GMDS GNL1 GPI GPR108 GRHPR GRPEL1 GSTO1 GYG1 H2BC11 HACL2 HADH HARS1 HDLBP HEBP1 HIBADH HK1 HM13 HNRNPAB HNRNPC HNRNPF HNRNPH3 HNRNPK HNRNPL HNRNPM HSD17B11 HSP90AA1 HSP90AB1 HSP90B1 HSPA2 HSPA4 HSPA5 HSPA8 HSPA9 HSPB1 HSPBP1 HYCC1 HYOU1 IARS1 IDH3A IGBP1 IGF2BP2 IKBIP IMMT IMPDH2 IPO5 IQGAP1 ITGA1 ITGB1 IVD JAK1 KHDRBS1 KIF13B KIF5B KLC2 KPNA3 KPNA6 KPNB1 KRT7 KYAT3 LACTB LAMP1 LAMP2 LARS1 LASP1 LDLR LGALS1 LIMA1 LIMS2 LMAN1 LMBRD2 LMCD1 LMF2 LMNA LONP1 LPAR1 LRCH3 LRPAP1 LRRC59 M6PR MAGT1 MANF MAP1B MAP1LC3B2 MAP2K1 MAP2K2 MAP4 MAT2A MBOAT2 MBOAT7 MCTS1 MDH1 MELTF MFSD1 MICOS10 MICOS13 MIEF1 MIF MINK1 MOGS MPDU1 MRGPRF MRPL21 MRPL3 MRPS16 MRPS22 MSN MT-CO2 MTCH2 MTHFD1L MTHFD2 MTPN MVP MXRA7 MYG1 MYH14 MYL12A MYO1B MYO1C MYO1D MYOF NAA10 NAA35 NANS NAPG NCSTN NDUFA12 NDUFA8 NDUFB11 NDUFB5 NDUFB9 NECTIN2 NEDD8-MDP1 NEK9 NFKB2 NHERF1 NIBAN1 NME1-NME2 NNMT NOMO1 NPC1 NPEPPS NPM1 NPTN NQO1 NRAS NTMT1 NUMB NUP93 OLA1 OPTN OSTF1 P3H1 P3H3 P3H4 P4HA2 P4HB PA2G4 PABPC1 PABPC4 PACSIN2 PAFAH1B1 PAFAH1B2 PAICS PARK7 PARP4 PBDC1 PBXIP1 PCBP1 PCBP2 PCMT1 PCYOX1 PDCD6IP PDGFRA PDIA4 PDIA6 PDLIM5 PEA15 PEF1 PELO PEPD PEX11B PFDN2 PFDN5 PFKM PFN2 PGK1 PGM1 PGP PGRMC1 PGRMC2 PHGDH PHPT1 PICALM PIGS PIK3CG PIK3R4 PKM PLAA PLCB4 PLEC PLOD2 PLS3 PMVK POR POTEF PPA2 PPFIBP1 PPIA PPIB PPP1CB PPP1R18 PPP2CB PPP2R1A PRDX1 PRDX2 PRDX3 PRDX4 PRDX5 PREP PRKAR2A PRKCA PRKCSH PRKDC PRKRA PRMT1 PRMT5 PRPS1 PRPSAP1 PSAT1 PSMB5 PSMC1 PSMC2 PSMC3 PSMC5 PSMD1 PSMD13 PSMD14 PSMD2 PSMD4 PSMD6 PSME2 PTBP1 PTGES2 PTP4A2 PTPA PTPN23 PTPN9 PTTG1IP PVR PXN QDPR RAB10 RAB11B RAB11FIP5 RAB13 RAB18 RAB1A RAB23 RAB2A RAB31 RAB35 RAB5C RAB7A RAB8A RAB8B RABEP2 RABGAP1 RAC1 RACK1 RAD23B RAI14 RALA RALB RAPH1 RASA1 RASA3 RDX RECQL REEP5 RER1 RHOA RILPL1 RNH1 RPL10 RPL10A RPL11 RPL12 RPL13 RPL14 RPL15 RPL17 RPL18 RPL18A RPL19 RPL21 RPL23 RPL28 RPL3 RPL30 RPL31 RPL32 RPL34 RPL35 RPL36A RPL36AL RPL37 RPL38 RPL5 RPL6 RPL7A RPL8 RPL9 RPLP0 RPN1 RPN2 RPS10-NUDT3 RPS11 RPS12 RPS15 RPS15A RPS16 RPS19 RPS2 RPS21 RPS23 RPS24 RPS25 RPS26 RPS3 RPS4Y1 RPS5 RPS6 RPS7 RPS8 RPS9 RRAS RRAS2 RRBP1 RTCB RTRAF S100A10 S100A11 S100A6 SAMD9 SBDS SCAMP1 SCP2 SCRIB SCRN1 SCYL1 SDF2 SDHB SEC11A SEC22B SEC23IP SEC24C SEC61B SEC62 SEL1L SEPTIN10 SEPTIN11 SEPTIN7 SERBP1 SERINC1 SERPINB8 SERPINH1 SGPL1 SH3GLB1 SKP1 SLC1A4 SLC25A22 SLC25A24 SLC25A3 SLC25A6 SLC35B2 SLC38A1 SLC38A5 SLC39A14 SLC3A2 SLC7A1 SLC7A6 SLK SLMAP SMS SMYD5 SND1 SNUPN SNX12 SNX3 SNX5 SNX6 SOD2 SPCS1 SPCS2 SPHK1 SPP2 SRGAP2 SRP68 SSR3 SSR4 STIP1 STK26 STK39 STRAP STT3A STX12 STX4 STXBP3 SUGT1 SUN2 SUPT5H TAF15 TAGLN TALDO1 TANGO2 TAX1BP3 TBC1D13 TBC1D2 TBCB TBCE TCP1 TGM2 TICAM2 TIGAR TJP1 TLN2 TM9SF4 TMED10 TMED2 TMEM109 TMEM43 TOMM70 TOR1AIP2 TOR1B TP53I11 TPD52L2 TPM2 TPM4 TRAM1 TRAPPC2L TRAPPC3 TRIP10 TSPAN32 TST TTC7B TUBB TUBB3 TUBB6 TUSC3 TWF1 TXLNA TXNDC17 TXNDC5 TXNDC9 TXNRD1 U2AF1 UAP1 UAP1L1 UBA5 UBE2M UBE2Z UBLCP1 UBR1 UBTD2 UCHL1 UCHL3 UGDH UQCRC1 UQCRFS1 USO1 USP15 VAMP5 VANGL1 VCP VDAC1 VDAC2 VIM VPS11 VPS18 VPS36 VPS4B WASHC4 WNT5B YARS1 YBX1 YWHAE YWHAG YWHAH YWHAQ YWHAZ ZMPSTE24

Column: media-1.xlsx-Comparision_of_DAPs_RRA_vs_EV-HS-SU-low; media-1.xlsx-Comparision_of_DAPs_RRA_vs_EV-SU-HS-high; media-1.xlsx-Comparision_of_DAPs_RRA_vs_EV-HS-SU-low_1; media-1.xlsx-Comparision_of_DAPs_RRA_vs_EV-SU-HS-high_1
Genes (319): A2M ABI3BP ACAT2 ACO1 ACTC1 ADAM10 ADAMTS13 ADAMTSL4 ADGRL2 AFP AGPAT1 AGRN AHSG AK4 ALAD ALB ALDH16A1 ALDOB ALG5 ALOX12 ANGPTL2 ANKRD28 AP1B1 APPL2 ARG1 ARHGAP4 ARHGAP45 ARL3 ARPC1B ATP5F1D ATRN B4GALT1 BCAT2 C1QB C1QC C1R C1S C4A C4BPA C4BPB C5 C6orf120 C7 C8A C8B C8G C9 CA13 CADM1 CAMK1 CARS2 CAVIN2 CCDC47 CCL5 CCN1 CD37 CD5L CD99L2 CDH6 CEMIP CFH CFHR1 CHIA CHUK CIB1 CKB CLEC11A CLMP CLU CNDP1 CNTN1 COL10A1 COMP COPS2 CPN1 CRTAC1 CST3 CSTA CSTB CTSL CUTA CYB561 DAG1 DCAF7 DCTN5 DENND4C DERA DHX29 DNASE1L1 DOK2 DOK3 DPYS DRG1 DSC1 DUSP23 ECM1 EFEMP1 EFEMP2 EHD3 EIF1AY ELMO1 ELMO2 EMILIN1 EML2 EML4 ESAM EXOC4 EXT1 F11 F2 F2R F7 FABP1 FAF2 FBLN1 FCGBP FCN2 FCN3 FGA FGB FGL2 FLII FMOD FN3K FOCAD FST GADD45GIP1 GC GCA GCLM GFM1 GGT1 GIT1 GLIPR1 GLOD4 GNAS GNE GOLGA3 GP6 GPS1 GSS GTPBP2 GYPC HABP2 HGFAC HMOX2 HPCAL1 HTT IGF1 IGF2 IGFBP2 IGFBP6 IGLL5 IKBKG IL1RAP IL6ST IQGAP2 IST1 ITGA4 ITGBL1 ITIH2 ITIH3 ITPA JCHAIN KALRN KDSR KIAA0513 KRT6A LAMB1 LEPROT LGALS3BP LNPK LOC102724971 LOX LRBA LSM12 LTBP1 LTF LUM LYPLA1 LYZ MAN1A1 MAN2C1 MAP3K5 MASP1 MASP2 MFAP2 MINDY1 MMS19 MRPL44 MST1 MT1F MTOR MXRA8 NBEAL2 NCAM1 NUCB1 NUCLEOLIN NUDT16 OLFML3 OPA1 OSBPL8 OTUB1 OXSR1 P2RX1 PACSIN3 PCBD1 PCLO PI4K2A PIGR PIK3CB PLCG2 PLEK PLXDC2 PNPLA6 PON2 PPARD PPP1R12A PPP2R5C PPP3CB PRG4 PRKAR2B PRKCB PRKCD PROS1 PROSER2 PRTFDC1 PSMA2 PSMA5 PSMB1 PSMB10 PSTPIP2 PTPRA PTPRJ PTX3 PXDN PYGL PZP RABGGTA RANBP1 RAP1B RAP1GAP2 RASGRP2 RBP4 RGN RGS6 RIDA RRAD RRAGB RTCA S100A4 SELENOP SEPTIN6 SERPINA4 SERPINB3 SERPINC1 SERPINE1 SERPINE2 SERPINF1 SERPINF2 SERPING1 SKAP2 SLC16A2 SLC30A7 SLC44A2 SLFN14 SLIT2 SNX17 SPOCK1 SPRR3 SPTB STAT5A STC2 STK3 STX11 SULT1A3 SUSD1 TAOK3 TBK1 TG TGFB1 THBS1 THBS2 THBS4 TIMP1 TKFC TMX1 TNC TNPO3 TNXB TOM1 TOMM34 TREML1 TRIM3 TRIOBP TSPAN14 TSPAN15 TSPAN33 TSPAN9 TTLL12 TUBA1A TUBA8 TUBB1 TUBGCP3 TWF2 UPF1 UROD USP24 VAMP8 VARS1 VAV1 VPS13A VPS26A VTN VWF WASHC5 WDR13 WNT5A YES1

Column: media-1.xlsx-Comparision_of_DAPs_RRA_vs_EV-HS-UC-high; media-1.xlsx-Comparision_of_DAPs_RRA_vs_EV-UC-HS-low; media-1.xlsx-Comparision_of_DAPs_RRA_vs_EV-UC-HS-low_1; media-1.xlsx-Comparision_of_DAPs_RRA_vs_EV-HS-UC-high_1
Genes (1101): AARS1 AARSD1 ABCC1 ABCD3 ABCE1 ABCF2 ABR ACAA1 ACAA2 ACADVL ACAT1 ACLY ACO2 ACOT2 ACOT7 ACOT9 ACOX1 ACP1 ACSL3 ACTA1 ACTN3 ACTN4 ACTR1B ADAM23 ADCY9 ADD1 ADD3 ADGRL2 ADI1 ADK ADPGK ADRM1 ADSS2 AFAP1 AFG3L2 AGPS AHCY AHNAK AHSA1 AIDA AIFM1 AIMP1 AIP AK1 AK3 AKR1A1 AKR1C1 AKT1 ALCAM ALDH18A1 ALDH1L2 ALDH3B1 ALDH4A1 ALDH7A1 ALDOA ALG5 ANKFY1 ANKRD13A ANP32B ANPEP ANTXR1 ANTXR2 ANXA2 ANXA5 ANXA6 AP2A2 AP2B1 AP2M1 AP3B1 AP3S1 APMAP APOL2 ARF4 ARF6 ARHGAP35 ARHGDIA ARHGEF17 ARL3 ARL6IP5 ASAH1 ASL ASMTL ASNS ASPH ASS1 ATAD3A ATAD3B ATG3 ATIC ATL3 ATOX1 ATP11B ATP11C ATP13A3 ATP1A1 ATP1B3 ATP2B1 ATP2B4 ATP5F1A ATP5F1B ATP5F1C ATP5F1D ATP5IF1 ATP5MF-PTCD1 ATP5MG ATP5MJ ATP5PB ATP5PD ATP5PF ATP5PO ATP6V0D1 ATP6V1B2 ATP6V1H ATXN2 BABAM1 BAG2 BAG3 BAG5 BAG6 BAIAP2L1 BAK1 BAX BCAP29 BCAP31 BCS1L BDH2 BICD2 BLVRB BSG BST1 BTF3 BTN2A1 BZW1 C1QBP CACNA2D1 CACYBP CALCOCO2 CALD1 CALR CALU CAMK2D CAND1 CANX CAPN2 CAPRIN1 CARM1 CAST CAV1 CAVIN1 CAVIN3 CBS CCDC47 CCNYL1 CCT2 CCT3 CCT6A CCT8 CDC42 CDH13 CDIPT CDK5 CDK5RAP3 CEMIP2 CERCAM CERT1 CFL1 CFL2 CHCHD3 CHMP1A CHMP4B CHP1 CIAO1 CIAO2B CKAP4 CLDND1 CLIC4 CLIP1 CLMP CLPTM1 CLTA CLTB CLTC CMBL CMPK1 CNBP CNOT12 CNP CNRIP1 COASY COL11A1 COLGALT1 COMMD8 COMT COPB1 COPB2 COPE COPS3 COPS4 COPS6 COPS7A COPS7B COPS8 CORO1B CORO1C COTL1 COX4I1 COX5B COX6B1 COX7A1 COXFA4 CPT1A CPT2 CRELD1 CRIP2 CRTAP CRYAB CRYZ CS CSDE1 CTDSP1 CTNNA1 CTNND1 CTPS1 CTSB CTTN CUL3 CUL4B CYB561 CYB5B CYB5R3 CYC1 CYP1B1 DAB2 DAD1 DBN1 DBNL DCTN1 DCTN2 DDAH1 DDB1 DDR2 DDT DDX1 DDX3X DDX3Y DECR1 DECR2 DERL2 DGKA DHCR7 DHRS7 DNAJA2 DNAJB11 DNAJC10 DNAJC13 DNAJC5 DNAJC7 DNPH1 DOCK7 DPM1 DPP3 DPP4 DPP9 DPYSL2 DPYSL3 DSTN DTYMK DYNC1H1 DYNC1I2 DYNC1LI2 DYNLT1 ECE1 ECHS1 ECPAS EDC4 EEA1 EEF1A1 EEF1D EEF2 EFHD2 EGFR EHBP1L1 EHD2 EHD4 EIF1AY EIF2B3 EIF2B4 EIF2S2 EIF3A EIF3C EIF3D EIF3E EIF3F EIF3H EIF3K EIF3M EIF4A1 EIF5 EIF5A EIF6 ELMOD2 ELOB EMC1 EMC3 EMC7 ENAH EPB41L2 EPHA2 EPHX1 EPN1 EPRS1 EPS8 ERGIC1 ERGIC3 ERLIN1 ERLIN2 ERO1A ERP29 ERP44 ETFDH EXOC3 EXOC5 EXOC7 FABP5 FAF2 FAM114A1 FAM120A FAM3C FAP FECH FERMT2 FH FHL2 FIS1 FKBP10 FKBP11 FKBP2 FKBP3 FKBP4 FKBP9 FLNB FLNC FLOT2 FRMD6 FSCN1 G3BP1 GALK1 GALNT1 GALNT2 GANAB GBE1 GBP1 GCDH GCN1 GDI2 GET3 GFM1 GFPT1 GIPC1 GJA1 GLG1 GLRX3 GLS GLTP GLUD1 GMFB GNA11 GNAI3 GNAS GNB4 GNG12 GNPNAT1 GPC4 GPI GPX8 GRN GRPEL1 GSDME GSPT1 GSTK1 GYG1 HACD3 HACL1 HACL2 HADH HADHA HADHB HARS1 HAS1 HDLBP HEATR5A HEBP1 HERC4 HEXA HEXB HIBADH HIBCH HK1 HK2 HM13 HNRNPAB HNRNPC HNRNPH1 HNRNPH3 HNRNPK HNRNPL HNRNPR HSD17B10 HSD17B11 HSD17B12 HSD17B4 HSDL2 HSP90AA1 HSP90AB1 HSP90B1 HSPA2 HSPA4 HSPA5 HSPA9 HSPB1 HSPBP1 HSPD1 HSPH1 HUWE1 HYCC1 HYOU1 IARS1 IARS2 IDE IDH3A IDH3B IER3IP1 IGBP1 IKBIP IKBKB IMMT IMPDH1 IMPDH2 IPO4 IPO5 IPO7 IQGAP1 ISOC2 ITGA1 ITGA5 ITGA7 ITPA IVD KARS1 KCNMA1 KDSR KHDRBS1 KIDINS220 KIF23 KIF5B KLC2 KPNA3 KPNA4 KPNA6 KPNB1 KRT7 KYAT3 L3HYPDH LACTB LAMP1 LAMP2 LARS1 LASP1 LDHA LDLR LGALS1 LGALS3 LIMA1 LIMS2 LIN7A LLGL1 LMAN1 LMAN2 LMBRD2 LMCD1 LMF2 LMNA LMNB1 LMO7 LNPEP LONP1 LPAR1 LPP LRP1 LRPAP1 LRPPRC LRRC59 LTA4H MACF1 MAGT1 MANF MAP1A MAP1B MAP1LC3B2 MAP2K1 MAP2K2 MAP4 MAP4K4 MAT2A MBOAT7 MCCC2 MCU MDH1 MDH2 MEAK7 MECR MELTF MFF MICAL2 MICOS10 MICOS13 MLEC MOGS MPDU1 MPRIP MRC2 MRGPRF MRPL1 MRPL21 MRPL3 MRPL47 MRPL49 MRPS14 MRPS16 MRPS9 MSN MT-CO2 MTCH1 MTCH2 MTDH MTHFD1L MTHFD2 MVP MXRA7 MYDGF MYG1 MYH14 MYL12A MYL6 MYO10 MYO1B MYO1C MYO1D MYO6 MYO9B MYOF NAA10 NAA15 NAA35 NACA NADK2 NAGK NANS NARS1 NCDN NCEH1 NCLN NCSTN NDUFA12 NDUFA6 NDUFA8 NDUFA9 NDUFB10 NDUFB11 NDUFB5 NDUFB7 NDUFB9 NDUFS1 NDUFS2 NDUFS3 NDUFS7 NDUFS8 NDUFV1 NDUFV2 NEDD8-MDP1 NEK7 NFKB2 NIBAN1 NIBAN2 NIPSNAP3A NME1-NME2 NME3 NNMT NOMO1 NPC1 NPEPPS NPM1 NPTN NQO1 NRDC NSF NUCLEOLIN NUDC NUDT5 NUMB NUP93 OAT OPTN OSBP OSTC OSTF1 OXA1L OXCT1 OXSR1 P3H1 P3H3 P3H4 P4HA1 P4HA2 P4HB PA2G4 PABPC1 PABPC4 PAFAH1B1 PAFAH1B2 PAICS PAK2 PALLD PALM2AKAP2 PAPSS2 PARK7 PARP4 PARVA PBDC1 PBXIP1 PC PCBD1 PCBP1 PCBP2 PCK2 PCMT1 PCNA PCYOX1 PDGFRA PDHA1 PDHB PDIA3 PDIA4 PDIA6 PDLIM2 PDLIM5 PDXK PEA15 PEBP1 PELO PEPD PEX11B PFDN1 PFDN2 PFDN5 PFKM PFN2 PGAM1 PGM3 PGRMC1 PGRMC2 PHB1 PHB2 PHGDH PHLDB1 PHPT1 PICALM PIEZO1 PIGS PITRM1 PKM PLAA PLBD2 PLCB4 PLCD1 PLEC PLIN3 PLOD1 PLOD2 PLOD3 PLP2 PLPP3 PLS3 PLSCR4 PLXND1 PMM2 PMPCB PNPLA6 PODXL PON2 POR POTEF PPA1 PPA2 PPFIBP1 PPIB PPIC PPP1CB PPP1R12A PPP1R18 PPP2R1A PPP2R5D PPP2R5E PPP4R1 PRAF2 PRDX1 PRDX2 PRDX3 PRDX4 PRDX5 PRKAR2A PRKCSH PRKRA PRMT1 PRMT5 PRPS1 PRPSAP1 PSAP PSAT1 PSD3 PSEN1 PSMA5 PSMB2 PSMC1 PSMC2 PSMC3 PSMC4 PSMC5 PSMD1 PSMD13 PSMD2 PSMD3 PSMD4 PSMD6 PSME1 PSME2 PTBP1 PTCD3 PTGES PTGES2 PTGIS PTPN11 PTPN9 PURA PVR PXN PYCR1 RAB11FIP5 RAB13 RAB18 RAB21 RAB23 RAB2A RAB3GAP2 RAB5A RAB5C RABEP2 RABGGTA RACGAP1 RACK1 RAD23B RAI14 RALA RANBP1 RANGAP1 RAPH1 RARS1 RBBP9 RCN1 RCN2 RCN3 RDX REEP5 RER1 RETSAT RHOQ RIC8A RNF14 RNH1 RNPEP RO60 RPL10 RPL10A RPL11 RPL12 RPL13 RPL13A RPL14 RPL15 RPL17 RPL18 RPL18A RPL19 RPL21 RPL22 RPL22L1 RPL23 RPL23A RPL24 RPL26 RPL27 RPL27A RPL28 RPL3 RPL30 RPL31 RPL32 RPL34 RPL35 RPL35A RPL36 RPL36A RPL36AL RPL37 RPL38 RPL4 RPL5 RPL6 RPL7 RPL7A RPL8 RPL9 RPLP0 RPLP1 RPLP2 RPN1 RPN2 RPS10-NUDT3 RPS11 RPS12 RPS13 RPS14 RPS15 RPS15A RPS16 RPS18 RPS19 RPS2 RPS20 RPS21 RPS23 RPS24 RPS25 RPS26 RPS27L RPS28 RPS3 RPS4X RPS4Y1 RPS5 RPS6 RPS7 RPS8 RPS9 RPSA RRAGC RRAS RRAS2 RRBP1 RTCB RTN4 RTRAF RUVBL1 S100A10 S100A11 S100A16 S100A6 SAMM50 SBDS SCAMP1 SCARB2 SCFD2 SCO1 SCP2 SCRIB SCRN1 SCYL1 SDF2 SDHA SDHB SEC11A SEC13 SEC22B SEC23A SEC23IP SEC24D SEC31A SEC61A1 SEC61B SEC62 SEC63 SEL1L SEPTIN10 SEPTIN11 SERBP1 SERINC1 SERPINB8 SERPINH1 SETD7 SFXN1 SFXN3 SGPL1 SH3GLB1 SHMT2 SIRPA SKP1 SLC12A4 SLC1A4 SLC1A5 SLC25A1 SLC25A20 SLC25A22 SLC25A24 SLC25A3 SLC25A4 SLC25A5 SLC25A6 SLC27A4 SLC30A1 SLC35B2 SLC38A1 SLC38A5 SLC39A14 SLC3A2 SLC4A7 SLC6A9 SLC7A1 SLC9A7 SLIRP SLK SMS SMYD5 SND1 SNTB2 SNUPN SNX1 SNX12 SNX3 SNX5 SNX6 SOD2 SPAG9 SPCS1 SPCS2 SPCS3 SPP2 SPR SPTAN1 SPTBN1 SQOR SQSTM1 SRM SRP68 SRP72 SRPRA SSBP1 SSR1 SSR3 SSR4 ST13 STAT1 STING1 STIP1 STOML2 STRAP STT3A STT3B STX12 STX4 SUCLA2 SUCLG1 SUCLG2 SUGT1 SUMO2 SUN2 SUPT5H SYDE1 SYNCRIP SYNE2 SYVN1 TAF15 TAGLN TARS1 TAX1BP3 TBC1D15 TBC1D17 TBC1D2 TBCB TBCE TCIRG1 TCP1 TECR TES TFRC TGM2 TICAM2 TIGAR TIMM44 TIPRL TJP1 TKT TLN2 TMED10 TMED2 TMEM109 TMEM33 TMEM43 TMTC3 TMX1 TMX3 TNS1 TNS3 TOMM22 TOMM70 TOR1A TOR1AIP1 TOR1AIP2 TOR1B TP53I11 TP53I3 TPBG TPD52L2 TPI1 TPM1 TPM2 TPM3 TPM4 TRAM1 TRAP1 TRAPPC3 TRPM4 TRPV2 TST TUBB3 TUBB6 TUSC3 TWF1 TXLNA TXNDC12 TXNDC17 TXNDC5 TXNDC9 TXNRD1 U2AF1 UACA UAP1 UAP1L1 UBA1 UBA5 UBE2D3 UBE2L3 UBE2Z UBLCP1 UBR1 UBTD2 UCHL1 UCHL3 UFM1 UGDH UGGT1 UGP2 UQCRC1 UQCRC2 UQCRFS1 USO1 USP14 USP15 USP5 USP9X UTRN VAMP3 VAMP5 VANGL1 VAPB VARS1 VAT1 VCP VDAC1 VDAC2 VDAC3 VIM VKORC1L1 VPS11 VPS16 VPS26A VPS36 VPS4A VPS50 WARS1 WASHC4 WDR77 WLS XPO1 XRCC6 YARS1 YBX1 YKT6 YWHAE YWHAG YWHAQ ZMPSTE24

Column: media-1.xlsx-Comparision_of_DAPs_RRA_vs_EV-HS-UC-low; media-1.xlsx-Comparision_of_DAPs_RRA_vs_EV-UC-HS-high; media-1.xlsx-Comparision_of_DAPs_RRA_vs_EV-HS-UC-low_1; media-1.xlsx-Comparision_of_DAPs_RRA_vs_EV-UC-HS-high_1
Genes (320): A2M ABHD16A ABI1 ABLIM3 ADAM10 ADAMTS1 ADAMTS2 ADAMTS5 ADAMTSL1 AEBP1 AKR7A2 ALDH16A1 ALOX12 ANGPT1 ANGPTL4 ANGPTL6 ANK1 ANO6 APOC1 APOC3 APOE APOL1 APOM ARAP1 ARFGAP2 ARHGAP4 ARHGAP45 ARHGAP6 ARHGDIB ARL15 ARRB1 ASAP1 ATP2A3 ATP2C1 ATP8A1 B2M BRK1 BTK C1QA C1QB C1QC C1R C1S C3 C4B C4BPA C4BPB C5 C6 C7 C8A C8B C8G C9 CA2 CAVIN2 CCL5 CCN1 CD226 CD36 CD37 CD40 CD5L CD9 CDH5 CEMIP CETP CFH CFHR1 CFHR2 CFHR3 CFHR5 CFP CLDN3 CLDN5 CLEC1B CLINT1 CLU CMIP CMTM5 COLEC10 COLEC11 CORO1A CP CSK CTHRC1 CTPS2 CTSA CXCR4 CYFIP1 DENND3 DERA DIAPH1 DMBT1 DNM1 DOCK11 DOK2 DOK3 ECM1 EFEMP2 EHD3 EML3 ESAM EVA1B F11R F13A1 F2 FASTKD4 FCER1G FCGBP FCGR2C FCN2 FCN3 FERMT3 FGA FGB FGG FHL1 FHOD1 FLII FN3K FN3KRP FYB1 FYN GCA GGT1 GIT1 GNAQ GNAZ GOLPH3 GP5 GP9 GPLD1 GPX1 GPX3 GRB2 GRK6 GSN GSTO1 GTPBP2 GUCY1B1 HECTD3 HP HPR HPSE HTRA1 IGFALS IGLL5 ILK INHBC IQGAP2 IST1 ITGA2B ITGA6 ITGB3 JAM3 JCHAIN KIF13B KIF2A KLKB1 LBP LGALS3BP LHFPL2 LIMS1 LOC102724971 LRBA LRRC17 LTBP1 LY6G6F LYN LYPLAL1 M6PR MAN1A1 MAP4K2 MAPKAPK2 MAPRE2 MASP1 MASP2 MFAP2 MFSD2B MINDY1 MMRN1 MPIG6B MYCT1 MYLK NAPRT NCK2 NCKAP1 NCKAP1L NDUFB4 NRGN OAS3 OPA1 ORAI1 P2RX1 PARVB PCOLCE2 PDE5A PECAM1 PF4V1 PFN1 PGP PIK3CB PIK3CG PIK3R1 PIP4P2 PKN1 PLCG2 PLEK PLSCR1 PON1 PRG4 PRKACB PRKAR1A PRKAR2B PRKCB PRKCD PRKCQ PRKG1 PROS1 PRSS23 PRTFDC1 PSMB1 PSMB10 PSMB6 PSMB8 PSMB9 PSTPIP2 PTP4A2 PTPN12 PTPN6 PTPRC PTPRJ PTTG1IP PXDN PYGL QSOX1 RAB27B RAB37 RAB3C RAB6B RAB8B RALB RAP1B RASA3 RASGRP2 RECQL RGS18 RNF213 ROCK1 ROCK2 RSU1 SAMD9 SDCBP SELP SEMA3C SEPTIN6 SERPINA3 SERPINA4 SERPINB1 SERPINB9 SERPINC1 SERPINE1 SERPINE2 SERPING1 SKAP2 SLC2A3 SLC43A3 SLC44A1 SLC44A2 SLFN14 SLIT2 SLMAP SRC SRI SRMS SRPX ST3GAL6 STOM STON2 STX11 STXBP2 STXBP5 SULT1A3 SUSD1 SYK SYTL4 TALDO1 TANGO2 TBXAS1 TGFB1I1 THBS1 THBS2 TIMP3 TMED8 TRIM3 TSPAN14 TSPAN15 TSPAN32 TSPAN33 TSPAN4 TSPAN9 TTC27 TTYH3 TUBA4A TUBA8 TUBB1 TYMP UBASH3B UNC13D UROD VASP VPS45 VTN VWF WASF2 WBP2 ZNF185 ZYX ZZEF1

Column: media-1.xlsx-Comparision_of_DAPs_RRA_vs_EV-SU-UC-high; media-1.xlsx-Comparision_of_DAPs_RRA_vs_EV-UC-SU-low; media-1.xlsx-Comparision_of_DAPs_RRA_vs_EV-UC-SU-low_1; media-1.xlsx-Comparision_of_DAPs_RRA_vs_EV-SU-UC-high_1
Genes (554): AARSD1 ABHD14B ABI3BP ABR ACAT2 ACOT13 ACOT2 ACOX1 ACSL3 ACTC1 ACTN3 ADAMTS13 ADD3 ADGRL2 ADI1 AFAP1 AFP AGPAT1 AGPS AGRN AHSA1 AHSG AK2 AK4 AKR1A1 AKR1C3 ALB ALDH18A1 ALDH1B1 ALDH4A1 ALDH7A1 ALG5 ANGPTL2 ANKRD28 ANP32B AP1B1 AP2A1 AP2A2 AP2M1 APEH ARG1 ARHGAP35 ARHGEF1 ARHGEF17 ARIH1 ARL3 ARPC1B ASNS ASPH ASS1 ATIC ATP11C ATP13A1 ATP5F1D ATP5PF ATP6V0D1 ATP6V1H BABAM1 BAK1 BAX BCAT2 BCS1L C11orf68 C12orf75 C1GALT1C1 C6orf120 CACNA2D1 CALCOCO2 CALD1 CAMK1 CAPN2 CARMIL1 CARS2 CAVIN3 CBR1 CCDC47 CD248 CD37 CD99L2 CDC50A CDH11 CDH2 CDH6 CDIPT CERCAM CHIA CHMP1A CHMP4B CHORDC1 CHUK CIB1 CKB CLEC11A CLIC4 CLMP CMPK1 CNOT12 CNTN1 COASY COL10A1 COL11A1 COMMD8 COMP COPB1 COPS2 COPS4 COPZ1 CPNE8 CRAT CRELD1 CSE1L CSNK2B CST3 CSTB CTSB CTSL CTSZ CUTA CYB561 DAD1 DAG1 DARS1 DBNL DCTN1 DCTN2 DCTN5 DDB1 DDR2 DDX1 DDX3X DECR2 DENND4C DHRS7 DLG1 DNAJB4 DNAJC13 DNASE1L1 DOCK7 DPM1 DPP4 DPYS DPYSL2 DRG1 DSC1 DTYMK DUSP23 ECHDC1 EFEMP1 EIF1AY EIF3A EIF3B EIF3F EIF3M EIF4G3 EIF5B EIF6 ELMO1 ELMO2 EMC1 EMC2 EML2 EML4 EPRS1 EPS15 ERO1A ESYT1 EXOC3 EXOC4 F11 F2R F7 FABP1 FABP5 FAF2 FBLN1 FECH FERMT2 FGL2 FHL3 FKBP10 FKBP4 FLNB FLOT1 FMOD FOCAD FST FSTL1 G3BP1 GADD45GIP1 GALK1 GALNT2 GALNT5 GAPVD1 GBA1 GCLM GCN1 GFM1 GFPT1 GFUS GIPC1 GLIPR1 GLOD4 GLRX GLTP GNA11 GNAI1 GNE GNPNAT1 GOLM1 GOT1 GPS1 GRN GSDME GSS GUK1 GYPC HABP2 HACD3 HAPLN1 HBA1 HEATR5A HERC1 HERC4 HEXB HGFAC HIBCH HINT1 HINT3 HK2 HM13 HMOX2 HNRNPC HNRNPD HNRNPR HPCAL1 HSD17B10 HSD17B12 HSD17B4 HSPH1 HUWE1 IDH3B IGF1 IGF2 IGF2R IGFBP2 IGFBP6 IL1RAP IL6ST IMPDH1 IPO4 IPO7 ISLR ITGA4 ITGA7 ITGBL1 ITIH2 ITIH3 ITPA JCHAIN KALRN KARS1 KCNA3 KCNMA1 KDSR KIAA0513 KIF23 KRT14 KRT6A L3HYPDH LAMB1 LCP1 LEPROT LGALS1 LIN7A LMAN2 LMNB1 LNPEP LNPK LONP1 LOX LPL LPP LRSAM1 LSM12 LTA4H LTF LUM LYPLA1 LYZ MAP1A MAT2A MEAK7 MMS19 MPRIP MRC2 MRPL1 MRPL44 MRPL47 MRPL49 MRPS14 MST1 MT1F MTCH1 MTDH MTOR MTX2 MXRA8 MYADM MYO10 MYO1D MYO1E MYO6 MYOF NACA NADK2 NAGK NAP1L4 NARS1 NCAM1 NCEH1 NDUFA6 NDUFS1 NDUFV2 NME3 NNMT NNT NONO NPLOC4 NPM1 NRDC NUCB1 NUCB2 NUCLEOLIN NUDC NUMB OAT OLFML3 OMD OSBP OSBPL8 OTUB1 OXSR1 P4HA1 PACSIN3 PAK2 PAPSS2 PC PCBD1 PCK2 PCLO PCNA PDGFRB PDHA1 PDHB PDIA3 PDLIM2 PDLIM4 PDXK PFDN1 PGRMC2 PHLDB1 PI4K2A PIEZO1 PLA2G4A PLAUR PLBD2 PLCB4 PLD3 PLOD1 PLOD2 PLSCR4 PLXDC2 PLXND1 PNPLA6 PON2 POR PPA1 PPARD PPP1R12A PPP2R5C PPP2R5D PPP2R5E PPP3CB PPP4R1 PRDX1 PSAP PSMA1 PSMA2 PSMA5 PSMB2 PSMD3 PSME1 PTCD3 PTGES PTGIS PTPRG PTX3 PYCR1 PZP RAB21 RAB23 RAB34 RAB4A RABGGTA RACGAP1 RANBP1 RANGAP1 RAP1GAP2 RBBP9 RBP4 RCN1 RCN3 RELCH RETN RGN RGS6 RHOQ RHOT2 RIC8A RIDA RNF14 RNH1 RO60 RPL22 RPL22L1 RPL26 RPL36 RPLP1 RPLP2 RPN2 RPS13 RPS14 RPS19 RPS20 RPS28 RPSA RRAD RRAGB RRBP1 RTCA RUSF1 S100A16 S100A4 SAMM50 SCRN1 SDHA SEC13 SEC24D SEC31A SEC61A1 SEL1L SELENOF SELENOP SERPINF2 SGTA SH3GL1 SLC12A9 SLC25A13 SLC25A3 SLC25A4 SLC30A1 SLC30A7 SLC6A9 SLIRP SMYD5 SNF8 SNTB2 SNX1 SNX17 SNX3 SORD SPAG9 SPARC SPOCK1 SPR SPRR3 SQSTM1 SRM SRP54 SRP72 SRSF7 STC2 STOML2 STRN STRN3 STXBP1 SUCLG1 SUGT1 TAOK3 TBC1D15 TBC1D17 TBK1 TCIRG1 TG THBS4 TIMP1 TIMP2 TKFC TKT TMEM165 TMOD2 TMTC3 TMX1 TMX3 TNC TNPO3 TNS3 TNXB TOM1 TOMM22 TOMM34 TOR1A TP53I3 TREML1 TRIO TRIOBP TRPM4 TSPAN6 TSPO TTLL12 TUBA1A TUBB4B TUBB6 TUBGCP3 TXNDC12 UAP1 UBE2D3 UCHL1 UFM1 UGDH UGGT1 UPF1 USP14 USP24 USP5 USP9X UTRN VAMP1 VAMP8 VARS1 VAT1 VAV1 VCAM1 VPS16 VPS26A VTA1 WASHC5 WDR13 WLS XPO1 XPOT XRCC5 XRCC6 YKT6

Column: media-1.xlsx-Comparision_of_DAPs_RRA_vs_EV-SU-UC-low; media-1.xlsx-Comparision_of_DAPs_RRA_vs_EV-UC-SU-high; media-1.xlsx-Comparision_of_DAPs_RRA_vs_EV-SU-UC-low_1; media-1.xlsx-Comparision_of_DAPs_RRA_vs_EV-UC-SU-high_1
Genes (323): ABHD16A ABI1 ABLIM3 ACSS2 ADAM10 ADAMTSL1 AGL AKR7A2 ANGPT1 ANGPTL4 ANGPTL6 ANO6 APOA1 APOC1 APOC3 APOF APOL1 APOM ARAP1 ARFGAP2 ARHGAP6 ARHGDIB ARL15 ARL6IP5 ARPC3 ARRB1 ASAP1 ATG3 ATP11B ATP2A3 ATP2C1 ATP8A1 B2M BID BRK1 BTK C1QB C1R C1S C4A C4B C4BPA C4BPB C5 C6 C8A C8B CA2 CAMP CAP1 CASP3 CAVIN2 CCN1 CCT3 CCT5 CCT8 CD226 CD36 CD40 CD47 CD5L CD9 CDC42 CDH5 CEMIP CETP CFH CFHR1 CFHR2 CFHR3 CFP CHMP6 CLDN3 CLDN5 CLEC1B CLINT1 CLU CMBL CMIP COLEC10 COLEC11 COPA COPS5 CORO1A CORO1B CORO1C CP CTBP2 CTSA CXCR4 DDX5 DENND3 DIAPH1 DMBT1 DNM1 DNM2 DOCK11 DPP9 EHD3 EIF2B1 ELOC EVA1B EXOC7 F10 F11R F13A1 FASTKD4 FCER1G FCGBP FCGR2C FCN2 FCN3 FERMT3 FGA FGB FGG FHL1 FHOD1 FN3K FN3KRP FYB1 FYN GCA GDI1 GNAQ GNAZ GNL1 GP1BB GP5 GPLD1 GPR108 GPX3 GRK6 GSTO1 GTPBP2 HECTD3 HLA-B HNRNPF HNRNPM HP HPR HPSE HSPA8 HTATIP2 HTRA1 IGFALS IGLL5 ILK INHBC IQGAP2 ITGA2B ITGA6 ITGB3 JAM3 KIF13B KIF2A LBP LGALS3BP LHFPL2 LIMS1 LMBRD2 LOC102724971 LRRC17 LTBP1 LY6G6F LYN M6PR MAN1A1 MAP2K1 MAP4K2 MAPRE2 MASP1 MASP2 MED17 MFSD1 MFSD2B MMRN1 MPIG6B MYCT1 MYH14 MYLK NCK2 NCKAP1 NCKAP1L NCSTN NHERF1 NRGN NTMT1 ORAI1 P2RX1 PACSIN2 PARVB PCOLCE2 PDCD10 PDCD6IP PECAM1 PEF1 PFKL PFKM PFN1 PGP PIK3CG PIK3R1 PIP4P2 PKN1 PLCG2 PLEK PLSCR1 PMVK PON1 PPP2CB PRKACB PRKAR1A PRKDC PROC PROS1 PRPS2 PRTFDC1 PSMB5 PSMB6 PSMB9 PSTPIP2 PTGS1 PTP4A2 PTPA PTPN6 PTPRJ PTTG1IP QDPR QSOX1 RAB10 RAB11B RAB1A RAB27B RAB31 RAB37 RAB3C RAB6B RAB7A RAB8A RAB8B RAC1 RALB RAP1B RASA1 RASA3 RASGRP2 RECQL RER1 RGS10 RGS18 RNF213 ROCK1 ROCK2 RSU1 SAA2-SAA4 SAMD9 SCYL1 SEMA3C SERPINA3 SERPING1 SKAP2 SLC12A6 SLC16A7 SLC43A3 SLC44A1 SLC7A5 SLC7A6 SLFN14 SLMAP SRC SRI SRMS SRPX STK26 STK38 STK39 STOM STON2 STXBP2 STXBP5 SULT1A3 SYK SYTL4 TAF15 TALDO1 TANGO2 TBCB TBXAS1 TGFB1I1 THBS1 TIMP3 TMED8 TRAPPC2L TRIM3 TRIP10 TSPAN14 TSPAN15 TSPAN32 TSPAN4 TTC27 TTC7B TTYH3 TUBA4A TUBA8 TUBB1 UBASH3B USO1 USP15 VASP VPS11 VPS13C VPS45 VPS4B VTN WBP2 WDR1 WNT5B YWHAH YWHAZ ZNF185 ZYX ZZEF1
